Paper: PMC9490379
Gene lists read by software from the paper's tables and supplementary files (Rummagene). Names were converted to human gene symbols, whatever the organism studied; row order is not kept.

Column: Table1.XLSX-Table_S1-Table_S1_Ten_Cuproptosis_associated_genes; Table1.XLSX-Table_S3-Table_S3_The_reslut_of_Pearson_s_correlation_analysis
Caption: Click here for additional data file
Genes (10): CDKN2A DLAT DLD FDX1 GLS LIAS LIPT1 MTF1 PDHA1 PDHB

Column: Table1.XLSX-Table_S6-Table_S9_The_749_DEGs_between_high-risk_and_low-risk_groups
Caption: Click here for additional data file
Genes (503): A2ML1 ABCA8 ABCC11 ABCD1 ABI3BP ACAP1 ADAM11 ADAMDEC1 ADCY2 AIM2 ALB ALDH3B2 ALK ANGPT2 ANKRD22 ANKRD9 ANO4 ANO9 AOX1 APCDD1 APOL3 AREG ARGLU1 ARHGAP25 ARHGAP9 ARSI ART3 ATF7IP2 ATP6V0D2 ATP8A1 AXL B3GNT5 BAIAP2L2 BANK1 BHLHA15 BIN2 BIRC3 BTK BTN3A1 C16orf54 C7 CA6 CALHM6 CALML5 CAMK1G CARD11 CARMIL2 CASP14 CAVIN2 CCDC88B CCL13 CCL19 CCL21 CCL4 CCL8 CCND2 CCR2 CCR5 CCR7 CD180 CD19 CD2 CD22 CD247 CD27 CD274 CD28 CD37 CD38 CD3D CD3E CD3G CD48 CD5 CD52 CD53 CD6 CD69 CD70 CD72 CD79A CD79B CD84 CD8A CD8B CD96 CDH19 CDH3 CDK5RAP3 CEACAM21 CETP CH25H CHI3L1 CHRDL1 CIITA CLCA2 CLDN11 CLEC10A CLEC1A CLEC2B CLEC2D CLEC7A CLIC2 CLK4 CLU CNFN COL17A1 COL22A1 COL8A1 CORO1A CR2 CRTAM CSF2RB CSPG5 CXCL10 CXCL11 CXCL13 CXCL9 CXCR4 CXCR6 CYBB CYP17A1 CYP1B1 CYRIA CYTIP DAPP1 DDO DENND3 DEPTOR DMKN DNASE1L3 DOCK2 DOCK8 DPYD DSG1 DSG3 DSP EAF2 EBF3 EBI3 ECHDC2 EDIL3 EMB EPHA4 EPHX1 EPSTI1 ERAP2 ERRFI1 EVI2A EVI2B EVPL EYA1 F5 FAM107B FASLG FBXL16 FCER2 FCGBP FCGR2C FCRL3 FGD2 FGFBP1 FGFR3 FKBP5 FLG FLG2 FLI1 FNDC10 FYB1 GAL GAP43 GBP1 GBP2 GBP3 GBP4 GBP5 GCNT1 GEM GFRA1 GFRA2 GIMAP1 GIMAP2 GIMAP4 GIMAP6 GIMAP7 GLIPR1 GMFG GMPR GNAL GOLGA8A GOLGA8B GP1BA GPR143 GPR15LG GPR171 GPR174 GPR183 GPR85 GSAP GSTP1 GZMA GZMK HES2 HES6 HKDC1 HLA-DOA HLA-DOB HLA-DQA2 HS3ST2 HSD11B1 HSD17B1 HSH2D ICOS IDO1 IFI44 IFI44L IFIH1 IFNG IGFBP3 IGL IGLL5 IKZF1 IKZF3 IL10RA IL15RA IL1B IL21R IL2RA IL2RB IL33 IL34 IL7R INPP5D IRF8 ITGAL ITGB8 ITK ITM2A ITPKB IVL JAK2 JAK3 JCHAIN JSRP1 KCNAB2 KCNK5 KIAA0040 KLK10 KLK11 KLK13 KLK5 KLK7 KLRB1 KPRP KRT14 KRT15 KRT16 KRT17 KRT27 KRT5 KRT6A KRT6B KRT6C KRT75 KRT78 KRT80 KRTAP19-1 KRTDAP LAX1 LCE2A LCK LCP1 LGALS2 LGALS7B LHB LIF LILRB1 LRRTM4 LTB LY6D MAD1L1 MAEL MAN1A1 MAP3K7CL MAPK4 MARCHF1 MGAT5B MMP1 MMP12 MNDA MRGPRX3 MS4A1 MS4A6A MYO15B MZB1 N4BP2L1 NCCRP1 NCKAP1L NCOR2 NECTIN4 NEIL1 NELL1 NFE2L3 NLRC3 NLRP1 NMI NMRK2 NPTX2 NPW NTN4 OCA2 OGFRL1 OGT OLIG2 OSGIN1 OTULINL P2RY10 P2RY13 PAEP PAGE2 PAGE2B PAGE5 PARM1 PARP14 PAX5 PCED1B PDCD1 PDCD1LG2 PDGFC PGGHG PI3 PIK3AP1 PIK3CG PIM2 PKP1 PKP3 PLA2G2D PLA2G5 PLAAT4 PLAC8 PLEK PMEL PNISR PNMA5 POU2AF1 POU2F2 POU3F1 PRG4 PRH2 PRKCQ PRSS56 PSD4 PSORS1C2 PSTPIP1 PTGER4 PTPN22 PTPN7 PTPRC PYHIN1 PYROXD2 RARRES1 RASAL3 RASGRP1 RASGRP2 RASSF4 RASSF5 RBP5 RCSD1 RDH8 REM1 RESF1 RGS16 RGS2 RHCG RHOH RHOV RNF175 RSAD2 RSRP1 RTN1 RTN4R S100A2 S100A7 S1PR4 SAMD9L SAMSN1 SASH3 SBSN SCIMP SCRG1 SDC1 SEC31B SEL1L3 SELL SEMA3A SEMA4D SEPTIN1 SERPINA5 SERPINB4 SERPINB5 SFN SFRP1 SFTPC SH2D1A SHISA2 SIGLEC10 SIRPG SIT1 SLA SLA2 SLAMF1 SLAMF6 SLAMF9 SLC16A6 SLC24A4 SLC25A27 SLC27A3 SLC38A1 SLC38A8 SLC40A1 SLC45A2 SLC5A3 SLC6A17 SLC7A4 SLPI SNCB SNED1 SNORC SNX20 SNX22 SP140 SPIB SPOCK2 SPP1 SPRR1A SPRR1B SPRR2A SPRR2D SPRR2E SPRR2G SRGN ST8SIA4 STAP1 STAR STC1 STK17B STK26 SULT2B1 SUSD3 TAGAP TASL TBC1D10C TBC1D4 TBX21 TC2N TCL1A TENT5C TFF3 TIGIT TINCR TLR2 TLR8 TMC8 TMPRSS13 TMPRSS9 TNFAIP8 TNFRSF13C TNFRSF17 TNFRSF9 TNFSF10 TNFSF13B TNNI2 TOX TPBGL TRAF3IP3 TRANK1 TRIM22 TRIM29 TRIM52 TSPAN10 TSPAN7 TTC14 TTLL3 TTYH3 TUBB4A TYRP1 UCN2 VAMP1 VAV1 VCAM1 VCX VCX3A VGF VIT VNN2 VPREB3 WDFY4 XAF1 XCL2 ZAP70 ZG16B ZMAT1 ZNF300
